Paper: PMC5896562 (part 56 of 67)
Gene lists read by software from the paper's tables and supplementary files (Rummagene). Names were converted to human gene symbols, whatever the organism studied; row order is not kept.

Column: NIHMS882515-supplement-Supp_Table_4.xlsx-GSEA_Genesets_Analyzed-Unnamed_215
Caption: to annotate differentially enriched biological pathways (Fig. 2b, c, Extended Data Fig. 4, and **Supplementary Table 4a–f**)
Genes (313): ACP5, ACTG1, ACVR1, ACVR2B, ACY1, ACYP1, ADAMTS1, ADRB2, AGGF1, AKR7A2, ANG, ANXA11, ANXA5, ATF1, ATG3, ATPAF1, AURKB, B2M, B3GAT1, B4GALT5, BANP, BCL2, BCL2L1, BCL6, BIRC2, BNIP3, BRSK1, BUB1, C1QTNF6, CADPS2, CALCOCO1, CANT1, CASP4, CCDC50, CCDC93, CD36, CDK11B, CDK14, CDK5, CDK9, CHAF1A, CHST14, CLIP1, CLIP4, CMTR1, COL18A1, COL4A5, COPB2, COX7C, CPVL, CRYM, CS, CTCF, CTPS1, CTSB, CTSC, CTSD, CUEDC1, CUL2, CXXC5, CYB5B, CYB5R2, DACH2, DCC, DDB1, DDB2, DDX10, DDX25, DEPDC7, DHCR24, DHFR, DMD, DNAJC3, DPF2, DRC4, DST, DTYMK, DUSP5, DYRK2, DZANK1, EDEM2, EFCAB14, EGLN1, EGR2, EIF2AK1, ENDOG, ENO3, ENOPH1, EPHA3, ERCC3, ERCC8, EZR, FAM111A, FAM162A, FGFR2, FHIT, FLRT1, FOXJ3, FOXP2, GABPB1, GATB, GCH1, GLMN, GLRB, GNG10, GNG2, GPD2, GPNMB, GPS1, GSTP1, GTF2A1, GTF2H3, GTF2H4, GTF3A, GTF3C5, GYS1, HADHB, HEBP2, HERC1, HIRA, HJURP, HK2, HLA-E, HMGA1, HOXB13, HSD17B1, HSPE1, IL6ST, IP6K2, IQGAP1, ITGB1, IVD, KDM7A, KIF1A, KIF1C, LAMC1, LCP1, LIMD2, LITAF, LMNB1, LRCH3, LST1, M6PR, MAP4K1, MAP4K5, MATR3, MCCC2, MCM7, MCM8, MCOLN3, MECOM, MED29, MEIS2, MGP, MIF, MKI67, MLF1, MMP16, MPZL2, MPZL3, MRPL9, MRPS18A, MRPS21, MSRA, MYCL, MYLK, MYO1E, NAA16, NBPF1, NDUFS6, NEO1, NF1, NFX1, NHERF2, NME1, NME3, NPEPL1, NR6A1, NUF2, NUPR1, OAF, OSBPL8, PAQR8, PFDN1, PGRMC1, PHTF2, PIGY, PKD2, PKIA, PLEKHA1, PNISR, PNO1, PNRC1, PODXL, POGK, PPARGC1A, PPIH, PPM1D, PPP1R21, PPP2R1A, PQBP1, PRKAG1, PROCR, PRPF6, PRXL2A, PSAT1, PSMD13, PSMD3, PTDSS1, PTPA, PTPRA, PTS, PTTG1, PXDN, QSOX1, RAD23B, RASSF5, RASSF7, RB1, RDH11, RECQL4, REL, RER1, RFC5, RGS16, RHOB, RIPK1, RNF215, RNF25, RPL22, RPL27, RPL9, RPS19BP1, RPS24, RRAS2, RYK, S100A4, SALL4, SARM1, SCO1, SCP2, SEC24D, SECISBP2, SFPQ, SFRP1, SGCB, SGMS1, SGSM3, SH2B2, SHE, SLC12A2, SLC24A1, SLC35E1, SLC38A10, SLC38A12, SLC38A5, SLC39A11, SLC4A3, SLC6A8, SLITRK5, SMAD3, SMG7, SMOX, SMPD4, SNX21, SPOCK1, SPP1, SPRED2, SRA1, SRM, SRSF2, STAT3, STK17B, STMN1, STRADB, TARBP2, TBC1D13, TCEA2, TCERG1, TCF25, TCP11L2, TEX15, TGFB3, TMED7, TNC, TNIP2, TOP2A, TP53, TP53INP2, TSC22D1, TUBA4A, TXNDC16, TXNRD1, UAP1, UBXN4, UCK2, VASP, VCL, VHL, VPS41, VRK1, WDR11, WWC1, XPO1, YAP1, ZBTB7A, ZC3H7B, ZMYM2, ZNF141, ZNF251, ZNF354B, ZNF396, ZNF644

Column: NIHMS882515-supplement-Supp_Table_4.xlsx-GSEA_Genesets_Analyzed-Unnamed_216
Caption: to annotate differentially enriched biological pathways (Fig. 2b, c, Extended Data Fig. 4, and **Supplementary Table 4a–f**)
Genes (307): ABCC1, ABR, AFAP1L2, ALAS1, AMFR, ANKHD1, ANXA1, AP3S2, ARHGEF11, ARL14EP, ARL2BP, ARPC4, ARRDC4, ARSG, ATP5F1C, ATP5PO, ATP6V0A1, ATP6V1F, ATRN, ATXN2L, ATXN3, BAP1, BCL2, BCL6, BEX4, BICD2, BPTF, BRCA2, BSG, CACYBP, CADPS2, CALD1, CAMSAP1, CAND1, CAP2, CBFA2T2, CCNF, CD164, CD33, CD70, CDK1, CDK14, CDKN2B, CEBPG, CETN3, CHEK2, CHRM3, CLCN5, CLN8, COXFA4, CPS1, CREG1, CRKL, CRTC3, CSPG5, CSTB, CYB5R5, DACH1, DCC, DDAH1, DENND5A, DERA, DHRS1, DHRS2, DLG1, DNAJA4, DNMT3A, DPH5, DRAM1, DUSP10, DUSP5, E2F3, E2F8, E4F1, EDA2R, EFHC1, EFNA3, EGLN2, EIF2AK2, EIF4G3, EPDR1, ERBIN, ERCC5, ERICH1, EXO1, EXTL3, EZR, FADS2, FAM171A1, FBXL5, FKBP4, FYN, GABRA5, GADD45A, GAS1, GGH, GLRB, GLYR1, GMNN, GOT2, GRIA3, GRIK3, GTF3C2, GXYLT1, HAT1, HCLS1, HDAC3, HEATR3, HFE, HMGA1, IDE, IDH3A, IGFBP4, IL6ST, IP6K2, ISG15, ITGB8, KANK1, KCNJ3, KIF15, KIF1B, KIT, KLF4, KLF5, KLF7, LAPTM5, LIG1, LPAR1, LRCH4, LRIG1, LRRCC1, LTA4H, LTB4R, MAGT1, MANF, MAP3K12, MAP3K2, MAPKAPK2, MCM2, MCRS1, MEA1, MED31, MEIS1, MELTF, MIA3, MIPEP, MORF4L2, MPC1, MRAP2, MRPL55, MRPS31, MRPS35, MSH6, MYB, NAA40, NCOA4, NFATC1, NFATC3, NFIB, NLGN1, NLGN2, NME2, NPNT, NR4A1, NRIP1, NT5DC2, NUDT4, NUP62, NUP88, NUP93, NUSAP1, NXN, OPN3, ORC5, P3H4, PCDH18, PCSK6, PDIA6, PHB1, PHLDA1, PHYH, PIAS2, PIGO, PIGV, PIK3R1, PIN4, PINK1, PIWIL4, PLA2G3, PLD2, PLEKHA5, PMP22, POLA1, POLR1A, POLR2A, POP1, PRAG1, PRCP, PRIM1, PRKCZ, PRKRIP1, PSMA1, PSMD4, PTTG1, PUM3, RABEP1, RAD18, RALGDS, RAMP1, RARG, RASSF2, RBP7, RCN1, RDX, RIN2, RPGR, RPL23A, RRM2, S100A11, SBF1, SBNO2, SCAI, SEC13, SEC14L2, SEMA3C, SERINC3, SERPINB6, SETD5, SFRP2, SIKE1, SIN3A, SIRT2, SLC25A17, SLC35F6, SLC39A8, SMAD1, SMG1, SMOX, SMPD4, SMPDL3B, SOX13, SP110, SPIN1, SSBP3, STAG1, STK17A, STK39, STOM, SYN3, SYTL4, TACC3, TAF9B, TARBP1, TCF7, TERF1, TET2, TGFBR1, THBS1, THOC3, TIMM50, TINF2, TJP2, TK2, TLR3, TM4SF1, TM7SF2, TM9SF4, TMEM158, TNFAIP1, TNFSF9, TNIP1, TNNI3, TPM2, TPPP, TPX2, TRABD, TRIB2, TSC1, TSLIG3B, TTC3, UBE2I, UCHL5, UQCRC1, USP18, UTP3, VEZF1, VPS41, VPS72, WBP4, WDR82, WWOX, YES1, YWHAB, ZBTB25, ZBTB49, ZDHHC14, ZEB2, ZMYM4, ZNF154, ZNF16, ZNF202, ZNF418, ZNF473, ZNF524, ZNF777, ZSCAN16, ZSCAN18

Column: NIHMS882515-supplement-Supp_Table_4.xlsx-GSEA_Genesets_Analyzed-Unnamed_217
Caption: to annotate differentially enriched biological pathways (Fig. 2b, c, Extended Data Fig. 4, and **Supplementary Table 4a–f**)
Genes (308): AAGAB, AATF, ABCB7, ABCC5, ACAA2, ACOT8, ACYP2, ADCY2, AFAP1L1, AFF2, AKAP19, ALDH6A1, ALX3, AP1G2, AP5Z1, APEX1, APLP2, APPBP2, ARF4, ARID5B, ASH1L, ATG4D, ATP2C1, ATP5MC2, ATP6V0C, ATP6V1D, ATXN3, AVEN, BAALC, BCLAF1, BIRC6, BTN3A2, C2CD2, CAMK1, CAPN1, CARD10, CASP8, CAV2, CCDC148, CCDC6, CCND3, CCT2, CD82, CDC14A, CDC27, CDC50A, CDK2, CDK6, CDKN2C, CENPA, CENPK, CEP43, CHD4, CHEK1, CHN1, CHRM1, CHST11, CHST7, CIAO2B, COL5A2, CPD, CREB5, CRYZ, CTH, CTPS1, DBT, DCBLD2, DDR2, DEK, DMC1, DMRT2, DNAJC1, DTNA, DTX3L, E2F2, EDEM1, EFNA3, EGLN3, EIF2B4, EIF2S1, ELF2, EML2, ENO1, EPRS1, ERCC6L, ERICH1, EXOC4, FABP5, FBXO9, FEN1, FN1, FTL, FUCA1, FYN, GATD3, GCNT1, GLO1, GM2A, GMPS, GNG12, GOLGA1, GOSR2, GPT2, GREB1, GSTO1, GTF2H3, GUCD1, H2AC8, H2AX, HAND2, HIPK3, HNRNPAB, HSDL2, HSP90AA1, HSP90B1, HSPA1A, HTATSF1, HYOU1, ICAM2, IDH3B, IER2, IFIH1, IFRD1, IFT57, IGFBP7, IL17RB, INO80, ITGA1, IVNS1ABP, KATNBL1, KCTD12, KHSRP, KIFC2, KLF11, KLF7, KLK6, KNSTRN, LAMA4, LDHA, LDHB, LGMN, LMTK2, LRWD1, MACC1, MALT1, MANF, MAP3K20, MCEE, MDFI, ME2, MECOM, MGAT2, MIF4GD, MOK, MRTFB, MRTO4, MSANTD3, MSH5, MSH6, MT1A, MT1F, MT1X, MTHFD2, MYBL1, MYL6B, NAP1L3, NCOA6, NDFIP1, NDUFS7, NF1, NF2, NHERF1, NIT1, NNT, NOG, NOSIP, NPLOC4, NRARP, NSUN2, NUB1, NUMA1, NUSAP1, NXT1, OR3A1, OSBP2, PASK, PCCA, PDE4B, PDPN, PDXK, PHB1, PHC1, PIGU, PIGV, PIK3C3, PLA2G4A, PLEC, PLEK2, PLEKHO1, PLIN2, PODXL, POGLUT1, PPM1G, PPP1R2, PRKAB2, PRKCZ, PRSS12, PSAP, PSMA2, PSMA4, PSMB2, PSMB9, PSMD5, PSMD8, PUS7, RAB40C, RAB9A, RACK1, RAP1GAP2, RASA2, RB1, RBBP5, RBMS3, REEP3, RGS14, RNF121, RNGTT, RP2, RPL12, RPL24, RPL37, RPS6KA1, SCP2, SCPEP1, SCRG1, SDHA, SDHAF3, SERP1, SFPQ, SH2D5, SIX1, SKP2, SLC25A36, SLC2A6, SLC35B2, SLC46A3, SLC4A7, SLC6A8, SMC3, SNX24, SPHK1, SSH1, SSPN, ST3GAL4, STBD1, STC2, STIM1, STK17A, STMP1, STOM, STT3A, STX18, SUDS3, SUMO1, SYNE1, SYNPO, SYPL1, TARBP2, TAS2R46, TASOR2, TBC1D9, TBCC, TGFA, THEM4, THG1L, TIGAR, TIMP1, TMEM123, TMEM132A, TMEM97, TPX2, TRA2B, TRAK1, TRAPPC10, TRIB1, TRIP10, TSPAN14, TSTD2, TUBB3, UBE2W, UBE3A, UBTF, UHMK1, VCP, VLDLR, VTA1, WDFY3, WDPCP, WDR74, WRAP73, YWHAB, YWHAZ, ZBTB21, ZDHHC3, ZNF155, ZNF232, ZNF614, ZZEF1

Column: NIHMS882515-supplement-Supp_Table_4.xlsx-GSEA_Genesets_Analyzed-Unnamed_218
Caption: to annotate differentially enriched biological pathways (Fig. 2b, c, Extended Data Fig. 4, and **Supplementary Table 4a–f**)
Genes (307): AASS, ABCB6, ABCE1, ACLY, ADRB2, AGFG1, AKAP8, AKT1, ANAPC1, ANKRD9, ANXA2, ARHGDIA, ARID5A, ASF1A, ATE1, ATG4C, ATP5F1E, ATP6V1E1, ATP6V1G1, ATXN7, BATF3, BCL6, BCLAF1, BCR, BEX2, BICD2, BIRC5, BIRC6, BSG, BTRC, C1QBP, CACNB1, CAT, CAVIN1, CBX4, CCNB1, CDC25A, CDK17, CDK6, CDK7, CDKN1B, CENPV, CEP170, CERS4, CERS6, CHD7, CHEK2, CHST3, CHTF18, CISH, CLASRP, CLEC2D, CNPY2, COCH, CPSF6, CREM, CSAD, CYTH3, DBP, DDB2, DDX39B, DENND1C, DHCR24, DHFR, DLD, DMD, DNPEP, DPP7, DUSP28, DUSP6, DYRK2, ECHDC2, EDA2R, EEF1B2, EIF4G2, EPHB2, EPM2A, EPS15L1, ERCC2, ERCC4, ERN1, ERP29, F12, FADS3, FBL, FBN2, FOS, FOXO1, FZD4, FZD7, GAPVD1, GAS2L3, GCAT, GEMIN4, GLG1, GLRB, GNA11, GNA12, GNE, GNG4, GOLPH3, GRK5, GRK6, GSDME, GTF3C1, HBS1L, HEBP1, HERC6, HNRNPU, HOXD13, HOXD8, HTRA1, ID1, IDS, IFI16, IGF1R, IGF2R, IGFBP4, ISOC2, ITGA2, ITGA4, ITPK1, KCNK1, KDELR1, KDM1A, KIF23, KIT, KLF7, KRT18, LAMC1, LAPTM5, LARP7, LASP1, LCORL, LCP1, LONP1, LPCAT3, LRRC8D, LSS, LY6E, MAD2L1, MAF, MAOA, MAP1S, MAP2K1, MAP3K5, MAP4, MAPK14, MAPK4, MAPK6, MAPK9, MDM2, MED8, MFF, MGP, MIB1, MLLT3, MMP16, MPHOSPH10, MRPS27, MSH3, MT1A, MTAP, MYOM1, NABP1, NCOA3, NCOA6, NDUFA3, NF1, NFATC3, NFIL3, NFKB2, NME7, NOTCH2, NOTCH3, NPR3, NSA2, NUDT15, NUP107, OGA, P4HTM, PAGR1, PATZ1, PCGF5, PCMT1, PDK4, PERP, PFDN6, PFKL, PGM2L1, PIGT, PIGU, PIH1D2, PIK3CA, PKMYT1, PLEC, PLEKHH1, PLOD2, PNMA1, POLA1, POMZP3, PPIF, PPP1CA, PPP1R3C, PRDX3, PRKACA, PRKAR2B, PROCR, PRPF6, PSMA3, PTGR1, PTP4A3, QKI, RARB, RASSF2, RASSF4, RB1, RCBTB2, RFC4, RFXANK, RGP1, RHOB, RHOT1, RNF114, RPL26, RPLP1, RPS26, RPS4X, S100A10, SASS6, SCMH1, SCML1, SCRIB, SDAD1, SELENBP1, SERINC1, SGPP1, SHISA5, SHMT1, SLC1A5, SLC25A46, SLC26A6, SLC29A2, SLC31A2, SLFN12, SMAD4, SMPD4, SMPDL3B, SNAPIN, SP100, SPATS2L, SPHK1, SPOCK1, SRRM2, SSR3, STAMBP, STAT1, STC1, STK10, SUPT6H, SUPT7L, SYNGR2, TAB1, TAP1, TASOR2, TCF19, TCF3, TGFB2, THRAP3, TINF2, TK2, TMEM109, TMEM132A, TMEM186, TMEM214, TMPO, TNFRSF10B, TNFRSF25, TNRC18, TOX, TPD52, TSPAN3, TTC39A, TTLL12, TULP4, TYK2, UAP1, UBALD2, UBE2D1, VKORC1, VLDLR, WDR4, WLS, WNK2, ZBED4, ZFP36, ZMPSTE24, ZNF146, ZNF157, ZNF429, ZNF444, ZNF451, ZNF511, ZNF593, ZNF654, ZNF770, ZNFX1

Column: NIHMS882515-supplement-Supp_Table_4.xlsx-GSEA_Genesets_Analyzed-Unnamed_219
Caption: to annotate differentially enriched biological pathways (Fig. 2b, c, Extended Data Fig. 4, and **Supplementary Table 4a–f**)
Genes (306): AASDHPPT, ABCC4, ACSL1, ACTG1, ACVR1B, ADAM10, ADORA2B, ADRB2, AKAP9, AKT3, ALAS1, ALDOA, ALX1, ARHGAP1, ASNS, ASPH, ATG101, ATG4B, ATP13A3, ATP1B1, ATP2B1, B4GALT2, BAD, BIRC5, BIRC6, BMPR1B, BTG3, C1QBP, CACNB2, CADM4, CALD1, CALM3, CALR, CCDC28B, CCDC88C, CCNE2, CD2BP2, CD47, CDC20, CDC25C, CDH1, CDK13, CDK2AP1, CDK6, CENPE, CENPW, CERS6, CFAP161, CHRNA10, CHST3, CKAP2, COL16A1, COMMD3, COMMD6, COX7B, CPSF1, CREG1, CRY1, CTNNAL1, DNAJB4, DNAJC27, DOCK10, E2F6, EBP, EIF3A, EIF4G3, ELF2, EMILIN2, ENO1, ENPP1, ENPP2, EPHX2, ERN1, ETHE1, ETV6, EXOC6B, EXTL3, FAM20B, FAR1, FGD3, FGFR3, FIG4, FRMD6, FXN, FYN, FZD2, GALNT3, GAPVD1, GJA3, GLUD1, GNB2, GNL3, GORASP1, GOT2, GPS1, GPS2, GRK2, GSTP1, GTF3C4, H4C11, HARBI1, HDIP1, HIGD2A, HMGA1, HSP90B1, HYCC1, HYI, ICMT, ID1, ID4, IFI16, IFNGR1, INHA, INSIG1, IPO5, ISG20, ITPKB, JMJD1C, KATNIP, KCNJ8, KCNK1, KIF1B, KLF5, KMT2A, L3HYPDH, LAMA1, LANCL1, LATS2, LDAH, LHX2, LIF, LIFR, LMCD1, LRP8, LSR, LYPLAL1, MAEA, MAP3K3, MAPKAPK2, MCFD2, MEAK7, MECP2, MICALL1, MMP14, MOCS2, MR1, MRE11, MRPL11, MRPL18, MSANTD3, MSH2, MTLN, MTMR1, NBL1, NCAM1, NCBP1, NCK1, NCOA1, NCOA2, NDUFA1, NDUFS8, NEK2, NEK3, NEO1, NINJ1, NPAS2, NPM1, NR3C2, NUDCD2, NUP155, NUP37, OGA, ORC2, PARP4, PAWR, PCLAF, PDIA4, PDPR, PGGT1B, PGK1, PHYH, PIGT, PIK3CB, PLD1, PML, PNPLA6, POLA1, POLE2, POLQ, PON2, PPM1D, PRKACB, PRKAG1, PRKCE, PRNP, PSMA4, PSMC5, PSMD7, PSME3, PSTPIP2, PTPN1, PTPN12, PTTG1IP, PWP2, RAB11FIP4, RAB31, RALA, RAN, RAPH1, RB1CC1, RBFOX2, RCC2, RECQL4, REEP6, RHEB, RHOB, RPL23, RPL27, RRM2, RRP15, RUFY2, S100A1, SAMD9, SAP30L, SBF2, SCAMP1, SELENBP1, SELL, SETD1A, SF3B2, SGMS1, SHISAL1, SIM2, SLC25A11, SLC25A12, SLC25A23, SLC35A3, SLC7A6, SLC7A8, SMC4, SMPDL3B, SNRNP200, SNRPA, SOD1, SPATA7, SRC, SRSF5, SRSF9, SSBP1, ST3GAL1, ST3GAL5, STK10, STK32B, SUPT5H, TARS1, TBC1D9, TCEAL9, TCF20, TCIRG1, TERF2, TGFB3, TGFBR1, TGFBR2, THBS1, TLN1, TM2D1, TMED2, TMED4, TMSB15A, TNFAIP3, TNFRSF25, TNS3, TOPORS, TOR1AIP1, TRAT1, TRIT1, TSEN15, TSPAN31, TSPAN5, TTLL5, TWF1, TWF2, TXNRD1, UBE2Z, UGT2B7, UHMK1, UNC45A, VAMP8, VASH2, VDAC1, VRK1, VWF, WASL, WHR1, WIPI1, WRAP73, XIAP, YBX3, ZFP36L2, ZIC1, ZMYND8, ZNF160, ZNF175, ZNF226, ZNF395, ZNF43

Column: NIHMS882515-supplement-Supp_Table_4.xlsx-GSEA_Genesets_Analyzed-Unnamed_220
Caption: to annotate differentially enriched biological pathways (Fig. 2b, c, Extended Data Fig. 4, and **Supplementary Table 4a–f**)
Genes (287): ABCC1, ABHD4, ACAD10, ADAM15, ADAMTS15, ADCY6, ADRB2, APP, ARAP2, ASAP2, ASH1L, ASNS, ASPM, ATG4A, ATG4D, ATP5IF1, ATP6V0A1, ATRX, B2M, B4GALT5, BAMBI, BAX, BBS1, BIRC5, BTG2, C1QBP, CACNB3, CALD1, CAP2, CAT, CBX3, CCNE2, CD200, CD74, CDC25A, CDK4, CENPF, CENPH, CHD3, CHEK2, CHN2, CHST11, CIAO1, CIB1, CILK1, CISD3, CNOT6, COA3, COL19A1, COL6A1, CPAP, CPD, CSNK1E, CTIF, CTTNBP2, CUL4A, CYB5A, CYP26B1, DHRS2, DHX35, DNAJC15, DNPH1, DYRK1A, DYSF, EFHC1, EHMT1, EIF2S1, ENKD1, ENO1, ERCC1, ERN1, ERO1A, ETF1, FAM20C, FERMT1, FGF13, FKBP2, FST, GAD1, GADD45B, GALK1, GASK1B, GLMN, GMFB, GMNN, GORASP2, GPD1L, GPD2, GPI, GPS2, GSN, GTF3C3, GULP1, HDAC3, HIBADH, HIGD1A, HLA-E, HMGA1, HMGB3, HRK, HSD17B8, HSPA1L, HSPH1, ID3, IGFBP4, IRX5, ITGA6, JAK2, JUNB, KANK1, KIT, KLF9, KMT2A, KPNA6, KRTCAP2, KTN1, L2HGDH, LAMA2, LARP4, LIFR, LITAF, LPXN, LTBP1, MAN1C1, MAN2A1, MAP3K11, MAP3K2, MAP4, MCAT, MCM2, MDM4, MEAK7, METTL25B, MRPL18, MRPS18A, MRPS7, MT1M, MTURN, MYEF2, MYL12A, MYO9A, NAP1L2, NBR1, NCAM2, NCAPG2, NDUFS3, NF2, NFIB, NFYC, NINJ1, NPL, NR4A1, NUDT6, NUP62, NUP93, OSMR, PAK2, PARD6B, PBDC1, PCM1, PCTP, PGBD1, PGD, PHAX, PHB1, PIAS2, PIGS, PIK3CB, PKIG, PKP4, PLAT, PLEK2, PLPP3, PMAIP1, POLH, POLR3E, POU4F1, PPM1A, PPP1R3D, PRCP, PRKAR1B, PRKD3, PRMT3, PRPF19, PRR13, PSEN1, PSMA5, PSMD4, PSMD8, PTCH1, PTPRD, PTPRG, PUS3, RABGAP1L, RAD21, RAP1A, RAPGEF2, RB1, RBMS3, REEP1, RER1, RIOK3, RNF4, RNF41, ROBO1, RPL30, SAC3D1, SACK1H, SAT1, SCUBE1, SDCCAG8, SEMA3A, SEMA6D, SERINC3, SH3BGRL3, SH3PXD2B, SH3RF1, SH3YL1, SIRT1, SLC20A1, SLC25A14, SLC27A2, SLC68A1, SLC75A1, SLK, SMC1A, SMPD2, SND1, SNRPB2, SOX10, SPATA20, SRSF10, SRSF5, SSBP2, ST13, STARD10, STAT1, STK38L, SUCO, SUPT16H, SUZ12, TACC1, TAF15, TAF1D, TAP2, TASP1, TBPL1, TERF1, TIMM17A, TIMP3, TK1, TMF1, TMPO, TMSB4X, TNFSF10, TNFSF13B, TNIK, TPI1, TRAIP, TRAPPC1, TRIB3, TRNT1, TSC22D1, TXNDC16, TXNIP, UAP1, UBB, UBN1, USP5, UTP11, VAC14, VDAC3, VDR, WDR77, WFS1, WRN, WSCD1, XIAP, YAP1, YBX1, YEATS4, YY1, ZMYND11, ZNF180, ZNF703, ZNF721, ZZZ3

Column: NIHMS882515-supplement-Supp_Table_4.xlsx-GSEA_Genesets_Analyzed-Unnamed_221
Caption: to annotate differentially enriched biological pathways (Fig. 2b, c, Extended Data Fig. 4, and **Supplementary Table 4a–f**)
Genes (298): ABHD8, ACOX1, ACVR1, AGER, AGFG1, AGRN, ALS2, ANKRD11, ANKRD46, ANO6, APLP1, ARCN1, ARID3A, ARID3B, ARIH2, ARRDC4, ATP6V0E1, AURKA, B4GALT5, BAG2, BAIAP3, BAMBI, BAZ2B, BECN1, BHLHE40, BICD1, BICRAL, BIRC3, C16orf95, C1D, C5orf22, CACNB4, CAD, CAMTA2, CARM1, CBFB, CBY1, CD207, CD83, CDC14A, CDK10, CDK11A, CDK5, CDK6, CDK7, CDKN1B, CENPE, CHRM1, CIB1, CLP1, CNRIP1, COIL, COL16A1, COPS6, COQ7, CORO7, CPOX, CRACDL, CREBZF, CRLF3, CRYAB, CYB5B, DBI, DBN1, DCLRE1B, DDX1, DIAPH1, DIS3, DLAT, DPF1, DPY19L2, DPYD, E2F7, ECT2, EIF4G1, ELOA, EMG1, EPHA3, EPHB2, EPS8, ERCC2, ERF, ESRRA, FAM110B, FAM120A, FAM234B, FAR2, FBXO17, FCHO2, FDXR, FGGY, FHL1, FHL2, FKBP9, FLNB, FOSB, GART, GCA, GEMIN7, GIPC1, GMNN, GOLIM4, GPS2, GTF3C4, GYPC, H1-0, H1-2, H2AC8, H2BC5, H3C10, H3C6, H4C3, HIRA, HMSD, HOOK3, IL27RA, KALRN, KAT8, KCNAB2, KCNK1, KIAA0319L, KIF1A, KIF20A, KIF21B, KLF4, KLF7, KLHL42, KLHL7, KLHL9, KPNA1, KPNA3, KRAS, LAPTM4A, LAPTM4B, LASP1, LCMT1, LDB1, LEPR, LGALS3BP, LIMCH1, LPL, LPP, MAGT1, MAMLD1, MAN2A1, MAPK12, MAPRE1, MARCKSL1, MBP, MCM5, MCOLN2, MED30, MIA3, MID1IP1, MKLN1, MKRN1, MLLT11, MOCS3, MRPL4, MRPL52, MRPS7, MT2A, MYO10, MYO6, NAA15, NAP1L1, NASP, NCAPD2, NCAPG, NCBP2, NCK1, NCOR2, NDFIP2, NECTIN3, NF1, NF2, NFKBIA, NFKBIL1, NFYB, NOC2L, NR2F1, NR3C1, NR4A3, NUP58, NXT2, OMG, OPN3, OSBPL1A, OXA1L, P2RX6, PAX8, PCDH10, PDLIM4, PDLIM5, PFKM, PGCKA1, PGM3, PHF2, PHLDA1, PIGS, PKM, PKMYT1, PLEKHF2, PLOD3, PML, POLA2, POLR1G, PPIB, PRDX1, PRKAR2B, PRMT5, PROS1, PRPF6, PRUNE2, PSMA6, PSMB4, PSMD9, PSRC1, PTN, PUM3, PURA, PYGB, RAB8A, RACGAP1, RARRES2, RETSAT, RHOBTB2, RHOT2, RNASE4, RNF20, RPL27A, RPL29, RPS15A, RPS21, RRBP1, RSF1, RSPRY1, SACK1D, SCHIP1, SCUBE1, SDHC, SELENOK, SERBP1, SERPINF1, SKP1, SLC25A11, SLC25A13, SLC39A6, SLC7A5, SLMAP, SMAD7, SMARCD3, SMTN, SNRPB2, SNX17, SNX6, SOD1, SPACA9, SPP1, SQLE, SRPK1, SSBP2, SUB1, TADA3, TAF6L, TASP1, TBC1D2, TCN2, TFCP2L1, THBS2, TIMP1, TIPIN, TMEM62, TNFRSF12A, TNFRSF19, TNFSF12, TOB1, TOM1L2, TP53, TPPP, TRAIP, TRIM24, TRIP10, TSPAN6, TTI1, TTL, UBAC1, UBR3, VEGFA, WBP11, WLS, XIAP, ZC3HC1, ZFR, ZNF114, ZNF184, ZNHIT1, ZYX

Column: NIHMS882515-supplement-Supp_Table_4.xlsx-GSEA_Genesets_Analyzed-Unnamed_222
Caption: to annotate differentially enriched biological pathways (Fig. 2b, c, Extended Data Fig. 4, and **Supplementary Table 4a–f**)
Genes (295): ACSL3, ACTL6A, ACVR1, ADAM12, ADAT1, ADGRV1, AK3, AKAP9, AMOTL2, ANKRD27, ARID3A, ARL6IP1, ARMCX6, ARRB1, ASF1B, ATAD2, ATN1, BACE2, BAK1, BARD1, BAX, BIRC3, BPTF, BRD9, C11orf96, CAMK1, CAPZB, CAV2, CCDC121, CCNO, CD83, CDC50A, CDC6, CDK11B, CDKN1A, CKS2, CREBBP, CREM, CRPPA, CRTC2, CSPG5, CTSH, CUTA, CYB5R3, CYBC1, CYLD, DCLRE1B, DCP1B, DCPS, DDX1, DDX27, DDX41, DDX5, DDX51, DGKH, DHRS2, DIAPH3, DNM1, DPF1, DPP7, DUSP22, DYNLL1, ECHDC1, EDA2R, EFNA1, EIF1AX, EMC9, ENDOD1, ERBB3, ERGIC2, ERGIC3, ETS1, EVPL, EXO1, FA2H, FAH, FAM241B, FERRY3, FGFR1OP2, FKBP5, FOXC1, GALM, GART, GBP1, GEMIN6, GMFG, GNB4, GPR137B, GSPT1, GSR, H2AX, H4C5, HADHA, HCCS, HDAC1, HEXB, HLA-A, HMGA1, HNRNPUL1, HOXD8, HPSE, HSP90AA1, IGF1R, INHA, INPP4B, IRF9, ITGA6, JUN, KCNJ8, KCNN4, KDM7A, KDSR, KIF9, KLF10, KPNA2, LAMB1, LATS2, LCAT, LIG4, LIN7A, LPIN2, LRAT, LRRFIP1, MAF, MAGT1, MAML1, MAOA, MARCKSL1, MEIS1, MFAP2, MGA, MRPL50, MYBL1, NADK, NCOA6, NCOA7, NCSTN, NDUFA7, NDUFB2, NEK4, NEMF, NET1, NINJ1, NIPAL4, NOM1, NOP10, NPC1, NR3C2, NRIP1, NRTN, NSRP1, NUCKS1, NUP62, PA2G4, PAK1, PALM, PDLIM2, PEX3, PGS1, PHACTR3, PHGDH, PHKG2, PIGF, PIK3CD, PLEKHG5, PLGRKT, PMM2, PNO1, POLR2J, POM121, POP4, POSTN, PPARGC1B, PPP1CA, PRKACB, PRKCD, PRKCZ, PRKD1, PRPSAP1, PSAT1, PSMA3, PSMA7, PSMD1, PSMD10, PSME2, PSMF1, PTPN18, PTS, RAB14, RAB1A, RAB4A, RACGAP1, RAD1, RAD23B, RALGPS1, RB1, REC8, REEP6, RHEB, RIOK3, RPA3, RPL18A, RPL28, RPL39L, RPS18, RPS6KA1, RRAGD, RSL1D1, RXYLT1, S100A13, SATB2, SC5D, SCHIP1, SCUBE2, SESN1, SGPL1, SIN3A, SINHCAF, SKP1, SKP2, SLC12A4, SLC25A14, SLC2A4, SLC33A1, SLC4A11, SLC67A1, SLCO5A1, SMARCC1, SMYD5, SNRPG, SOD1, SORD, SPAG5, SPCS1, SPHK1, SRSF10, ST3GAL5, ST6GALNAC2, STAT1, STC1, STK17B, SVIL, TACC2, TAF1, TANC1, TAOK3, TBL1XR1, TFRC, TIMM17B, TIMM23, TIMP2, TMC6, TMED2, TMEM106C, TMEM127, TMEM131L, TMEM165, TMEM170A, TMEM41A, TMEM50B, TMPO, TMTC1, TNFAIP1, TNFSF13, TOM1, TPM1, TRAPPC2, TREX1, TRPV1, TTC28, TUBA4A, TXNL1, UBAC2, UBB, UBE2C, UBE2O, UBL3, UCHL5, UCK2, VHL, VRK1, WBP11, WDHD1, XPO1, XPO7, ZBTB20, ZBTB7B, ZCCHC8, ZFX, ZFYVE28, ZNF189, ZNF629, ZNF700, ZNF710, ZWILCH

Column: NIHMS882515-supplement-Supp_Table_4.xlsx-GSEA_Genesets_Analyzed-Unnamed_223
Caption: to annotate differentially enriched biological pathways (Fig. 2b, c, Extended Data Fig. 4, and **Supplementary Table 4a–f**)
Genes (292): ABCA2, AHCY, AHNAK, AK4, ANKRD13C, ANXA7, APH1A, ATP5PB, ATP6AP1, ATP6V0E2, ATP6V1H, ATXN1, AURKA, BACE2, BCLAF1, BID, BIRC3, BRCC3, BTD, C19orf25, C1orf50, C1orf54, CALR, CANX, CASP7, CCDC7, CCNG2, CCT2, CD200, CDC42BPA, CDC50A, CDK2, CDK2AP2, CDV3, CEBPG, CERS5, CGGBP1, CHMP1B, CHUK, CIRSR, CISD1, CLSPN, CNTN1, COASY, CRB1, CREBBP, CRIM1, CRLF3, CRYAB, DDX11, DIP2A, DMAC2L, DNAI4, DUSP6, DYNLT1, EHF, EIF1, EIF3B, EIF4G2, ELOVL2, ELOVL5, EML1, EOGT, EPHA2, ERCC5, ERG28, ERN1, EXT1, FADS3, FAF1, FANCL, FAP, FBP1, FIBP, FOSL1, FOXC1, FRK, FZD2, FZD5, GADD45GIP1, GALNT1, GBP2, GGH, GJC1, GLOD4, GLS, GMPPA, GPCPD1, GSTA4, GTPBP3, HASPIN, HCCS, HCFC1, HDAC10, HIP1, HIPK2, HLA-DRA, HMGA1, HMGCL, HOXD13, HR, HTRA1, HYAL2, ID2, IDI1, IGF1R, IMPDH2, ITGA5, JAK2, KAT6A, KATNBL1, KCNK5, KCTD1, KCTD12, KLF3, KPNA6, KRT18, KRTCAP2, LARS1, LEF1, LHFPL2, LSR, LSS, MAFG, MAGOH, MAML2, MAPK7, MAPKAPK3, MAVS, MDK, MDM2, METTL1, MLF1, MMACHC, MRPL17, MSH6, MTERF2, MXRA7, MYH14, MYO10, MYO19, N4BP2L1, NAMPT, NCEH1, NCOA1, NCOA3, NDEL1, NDRG2, NET1, NFKB1, NFYC, NIPBL, NR3C1, NSD3, NUP153, NUP54, NUP85, NUP93, OSBPL2, OXNAD1, P2RX4, PACS1, PCNA, PDCD2L, PDGFA, PDLIM1, PER1, PGM5, PHB1, PHGDH, PIK3R1, PLK1, PMM2, PMP2, PNO1, POLQ, POP1, POSTN, PPARD, PPIA, PPM1M, PPP2CB, PRICKLE1, PRKCE, PRPF8, PSMB1, PSMD11, PTP4A1, RAB21, RAB28, RAB3D, RALGDS, RANGAP1, RBMS2, RECK, RGS2, RGS9BP, RHOQ, RNGTT, RPL10, RPL18, RPL29, RPS6, RRBP1, RTN3, RTN4R, RWDD1, RYK, SAP30, SCD, SCFD2, SDHA, SELENOP, SH2B3, SHE, SLC17A5, SLC25A13, SLC38A1, SLC39A8, SLC44A2, SLC66A3, SLC7A8, SLC8B1, SLCO4A1, SMAD4, SMARCA1, SMC1A, SMIM15, SNX32, SPINT1, SPTLC2, SQOR, SRGN, SRPX, SRSF1, SRSF10, SRSF4, STAT1, SUCO, SUN2, SYNCRIP, TAF4B, TANK, TARBP2, TASOR2, TBCA, TCF19, TEF, TFG, TIMP2, TK1, TKT, TMBIM6, TMEM256, TNFRSF25, TNFSF13B, TNIK, TPST1, TRAK1, TRIB1, TRIP6, TRIQK, TRNT1, TRRAP, TTC39B, TUBB2B, TUSC3, TYRO3, UBE2C, UCN, UGGT1, UHRF1, USP1, USP34, USP47, VAMP1, VAT1, VCL, WDHD1, WLS, WNK3, XYLT1, YWHAG, YWHAZ, YY1, ZHX3, ZKSCAN8, ZNF436, ZNF488, ZNF580, ZNF787, ZNF827

Column: NIHMS882515-supplement-Supp_Table_4.xlsx-GSEA_Genesets_Analyzed-Unnamed_224
Caption: to annotate differentially enriched biological pathways (Fig. 2b, c, Extended Data Fig. 4, and **Supplementary Table 4a–f**)
Genes (293): ACTR2, ADAM15, ADAMTS9, ADAR, AK1, AKR1A1, AKT2, ALG12, ALMS1, ANGPT1, APIP, APOE, APPBP2, ARHGDIA, ARPC5L, ASAP1, ASNSD1, ATG4C, ATP11C, ATP5PB, ATP6V0E1, ATR, B4GALT1, BCAP29, BCL2, BCLAF1, BICD2, BMP2, BRSK2, BUB1, C11orf71, C1orf174, C5orf24, CA2, CARHSP1, CARM1, CARMIL1, CAV2, CCNA2, CDC14B, CDK1, CDK4, CDON, CHSY1, CMSS1, CNOT6L, COQ3, CXCR4, DDX41, DDX5, DECR1, DGKQ, DLG1, DNAJA1, DNAJC6, DUT, EBP, ECT2, EDC3, EHBP1L1, EHF, EIF1, EIF3A, EIF4E, EIF4G3, EMP1, ENAH, ENDOD1, ENO2, ETS2, EXOSC8, FAF1, FANCG, FANCI, FBXO8, FLNA, G6PD, GAS2, GCSH, GEMIN8, GLRB, GPM6B, GPS2, GSK3B, GTF2I, GULP1, HDAC1, HDAC7, HERC3, HEY1, HIVEP2, HSP90B1, HSPA4, HSPA6, HYAL1, ID1, IFI35, IFT57, IL13RA1, ITPK1, JAK1, KAT7, KATNBL1, KCTD3, KDELR3, KIFBP, KLHL2, KNTC1, KPNA5, KPNB1, KSR1, LAMB2, LAPTM4B, LGMN, LGR4, LPIN1, LRP1, LTAP1, LTB4R2, LTK, MAFF, MAP3K1, MAP4K4, MAPDA, MAPK8IP1, MBD4, MBIP, ME2, MED20, METTL1, MICOS10, MID1, MITD1, MOAP1, MPC2, MPG, MPZL1, MTERF3, MTF1, MTREX, MXI1, MYH10, MYRF, N4BP2L2, NCOA6, NDUFB8, NF2, NFAT5, NFIL3, NFIX, NFKB2, NFX1, NFYA, NFYC, NLN, NMT2, NT5C3A, NUDC, NUDT21, NUMA1, NXT1, OSR1, P2RX6, PAIP2B, PBX1, PBXIP1, PCGF2, PCYT2, PDGFC, PDK2, PHLDA1, PIGO, PIK3R4, PIR, PKD1, PLA2G12A, PLCB3, POLQ, POLR1C, POM121, POT1, PPIH, PPM1G, PPP2R2A, PPP4R1, PRELID1, PRIM1, PRKAR2B, PRPF6, PSMB2, PSMD12, PTPN11, PTPN14, PTPRE, PTPRF, PUDP, PURB, PVR, PXMP2, RAB33A, RALBP1, RALGPS2, RAMP1, RARB, RBM25, REEP3, RFC5, RFX3, RHOB, RMND5B, RNPEP, RPL29, RPL31, RPL37A, RTRAF, RUVBL1, RXRA, RYBP, SAC3D1, SAMHD1, SBNO2, SCHIP1, SCRN1, SDC4, SDCBP2, SEMA6D, SERINC1, SERPINA5, SHB, SLC11A2, SLC12A6, SLC16A1, SLC23A2, SLC25A15, SLC25A20, SLC2A3, SLC39A14, SLC43A3, SMAD3, SMAD5, SNU13, SOCS6, SOD1, SP1, SSBP2, SSX2IP, STK4, STOM, SUPT7L, SYDE1, TAF9B, TCAF1, TFG, TGFBR2, THOC7, TMCC2, TMED3, TMEM267, TMPO, TNC, TNFSF9, TOMM40L, TOP2A, TOR1AIP1, TRIM5, TRIP6, TRNAU1AP, TSC22D3, TSKU, TUBB2B, TUBB3, TXNL1, UAP1, UBB, UBE2D1, UCP3, UFSP2, UQCRH, USP6NL, UTP11, UTP20, VAV2, VEGFA, VIM, WASL, WDR77, WFDC2, WWTR1, YWHAH, ZCCHC10, ZNF200, ZNF277, ZNF532

Column: NIHMS882515-supplement-Supp_Table_4.xlsx-GSEA_Genesets_Analyzed-Unnamed_225
Caption: to annotate differentially enriched biological pathways (Fig. 2b, c, Extended Data Fig. 4, and **Supplementary Table 4a–f**)
Genes (287): ABAT, ABCA8, ABCC1, ABHD10, ACACB, ACSF2, ACVR1, ADARB1, ADRB2, AKAP1, APAF1, APLP2, APOLD1, ARF3, ARF4, ARFIP1, ARHGAP12, ARHGAP22, ARHGEF1, ARID5B, ARSB, ASPM, ATG4B, ATP10D, ATP5F1A, BACC1, BAX, BBC3, BET1L, BIK, BMP6, BRSK1, BUB1B, BUD23, C7orf25, CASP10, CCNI, CD81, CD9, CDC123, CDC34, CDC50A, CDK2, CDKN1C, CDV3, CDYL, CELSR2, CEP295, CEP57, CETN2, CFAP97, CFLAR, CILK1, CITED2, CLCN3, CLP1, CLPX, COA3, COBL, COCH, CRYZL1, CTDSP2, CYB5A, CYBRD1, CYP51A1, DACH1, DBP, DCAF8, DDOST, DDX21, DGKD, DGKZ, DIMT1, DNAAF9, DTYMK, DUSP14, DUSP16, EBP, EDEM2, EEF1E1, EIF3B, EIF4E, EIF4E2, EIF4G2, EIF4G3, ELOVL2, EMP1, EPHA2, FAM89B, FARSA, FGFR1OP2, FN1, FNBP1L, FOSL1, FOXO4, FST, FZD5, GABRA5, GAL3ST1, GAS1, GGT1, GLT8D1, GLTP, GRB2, GRK4, GRK5, GSTCD, HACL2, HDAC2, HGSNAT, HINT1, HMGCR, HMGN5, HNRNPK, HYAL2, ICAM1, IFITM1, IFT57, IKZF2, INPP5A, IRAK2, IRF9, ITGB1, ITPKB, JUND, KAT2A, KAT6B, KIAA1217, KIFAP3, KMT5A, KPNA4, LAMTOR5, LANCL2, LAPTM4A, LDHB, MAF, MANF, MDM2, MDM4, ME3, MED25, MET, MFN2, MOAP1, MORN2, MSH3, MT1F, MTMR12, MXI1, MYH10, MYL6, MYO5A, NBEAL2, NCAM1, NCKIPSD, NDN, NDUFA2, NEDD9, NEK6, NF2, NFIB, NFYB, NME1, NNT, NOC2L, NR4A3, NRAS, NUDT21, NUP214, OGDH, OXSR1, PABPC4, PAQR8, PARD3, PARP12, PCBP2, PCDH10, PCMT1, PCNP, PES1, PGP, PIWIL4, PKIB, PLAAT1, PLK1, PMAIP1, PPP2R2A, PRKAR2A, PRMT7, PRNP, PRPF6, PRUNE1, PSAP, PSMB3, PSMC2, PSMD13, PTCH1, PTGR3, PTK7, PTPN13, PTPRE, PTPRO, QKI, RACGAP1, RANGAP1, RARRES2, RC3H2, RCAN2, RDX, RELB, RETREG3, RPL32, SAT1, SCAF11, SEC63, SEMA3D, SEMA4B, SH3GLB2, SH3YL1, SHMT2, SHROOM2, SINHCAF, SKIC8, SKIL, SLC25A17, SLC25A30, SLC27A2, SLC29A1, SLC38A1, SLC39A10, SLC39A8, SLC67A1, SLMAP, SMAD3, SMC1A, SMC3, SNRNP27, SNRPD1, SOD2, SP110, SPARC, SPTLC2, SQSTM1, STRBP, STX16, SULT1A1, SUPT5H, SYNCRIP, TARBP2, TBXAS1, TERF2IP, TEX2, TFAM, TFAP2E, TFRC, THAP12, THOC3, TK1, TMEM108, TMEM183A, TOMM40, TOR1AIP2, TP53BP2, TRIO, TRPV1, TST, TTC33, TUBA4A, TWF1, U2SURP, UBA2, UBE2H, UBE2N, UQCRC1, UTP11, VCP, VEGFA, VEGFB, WDHD1, YPEL5, ZBED4, ZBTB14, ZNF202, ZNF254, ZNF627, ZNF92, ZSCAN20

Column: NIHMS882515-supplement-Supp_Table_4.xlsx-GSEA_Genesets_Analyzed-Unnamed_226
Caption: to annotate differentially enriched biological pathways (Fig. 2b, c, Extended Data Fig. 4, and **Supplementary Table 4a–f**)
Genes (285): AAAS, ABCB8, ABCF1, ABR, ACVR1, ADRB2, AFAP1L2, AGER, AK2, AKAP12, AKIRIN1, AKNA, AKR7A3, ALDH3A1, ANP32A, AP3M1, ARHGAP45, ARID2, ARID5A, ARRDC2, ASF1A, ASNS, ASS1, ATG3, ATG4A, ATP6V0A4, ATP6V0E1, ATP6V1H, AZI2, BCAS2, BCL2L1, BECN1, BEX2, BHLHE41, BIK, BUB1, CA12, CAMTA1, CAT, CCN2, CCNA2, CDC45, CDH11, CEBPG, CEP120, CHD1, CKLF, CKS1B, CKS2, COL24A1, COPS6, COQ2, CPSF4, CPSF6, CRB3, CTBP1, CTSD, CXADR, CYB5R1, DAAM1, DCC, DDIAS, DHRS7, DLAT, DOCK4, DTL, DYNC2H1, DYRK3, EEF1E1, EGLN1, ELMO3, EMG1, ENTR1, EPB41, ERCC5, ETS1, EZH2, F11R, FADS2, FBLN7, FBXO6, FGFR2, FKBP11, FLCN, FUNDC1, GADD45G, GALNT1, GAREM1, GATC, GEMIN5, GLB1, GMFB, GMNN, GNG11, GPS2, GRK4, GSTM4, GTF2A1, H1-6, HPS4, HSPA2, HYAL3, IDH1, IFI35, IGF1R, IL20RA, INPP5E, IPPK, IQSEC1, IRAK1, ITGAE, JAG1, KCNQ5, KCTD6, KHDRBS3, KLF4, KLHL18, KPNA3, LAMA4, LGMN, LPIN1, LPP, LRP1, LRRC8B, LRRTM2, LSR, LZTFL1, MAFG, MAGEF1, MAGT1, MAN2A2, MAP3K20, MAP7D2, MAPK8IP3, MATR3, MCL1, MED6, MET, MEX3D, MFN2, MOB3B, MPHOSPH6, MSH2, MT2A, MXRA8, MYB, MYBL2, MZT2A, NAA10, NCAM1, NCAPH, NCOA3, NDUFA11, NDUFAF4, NDUFB6, NDUFV1, NEDD1, NENF, NID2, NME4, NOC4L, NR2F1, NR3C1, NRDE2, NUP43, NYNRIN, OCIAD1, OPRD1, OXSR1, P3H4, PABPC3, PARD6B, PBX1, PDP1, PELI2, PEX11A, PGD, PHB1, PIMREG, PLAG1, PLAT, PLEKHB1, PLK1, POGK, POLR2D, POSTN, PPCDC, PPFIBP2, PPM1D, PRAF2, PRC1, PRKACB, PRKDC, PRPF18, PRPF19, PSMB4, PSME1, PTP4A2, PTPRCAP, PTPRZ1, PTTG1IP, PURA, QKI, RAB23, RAB3GAP2, RAD21, RAF1, RCOR1, RECQL4, RER1, RHOB, RILPL1, RIMS3, RNF130, ROBO3, RPL31, RPL34, RSU1, SALL4, SAR1B, SELENOM, SEMA4G, SGK1, SH3BP5L, SH3GLB1, SHARPIN, SIRT1, SIRT4, SLC33A2, SLC43A1, SLC4A2, SLC5A3, SMAD2, SMG1, SNRPE, SORL1, SP2, ST13, STAM, STIL, STK10, STN1, SUB1, SURF6, SYNE1, TAGLN, TALDO1, TCF19, TET2, TFAM, TFDP1, TKFC, TM2D3, TMBIM6, TMEM230, TMEM45A, TNPO1, TPM2, TRAPPC1, TRIB2, TRIM68, TSC1, TSC22D3, TSPAN13, TUBA1A, UBA52, UBE2C, UBR5, UCK2, UQCR11, USF1, VCAN, VEGFB, VWF, WEE1, WFDC2, WIPF1, XPR1, YY1, ZEB1, ZFP36, ZNF205, ZNF280B, ZNF44, ZNF785
